Source: Rummagene, which extracts columns of genes from supplementary tables. Genes are given as human symbols even where the study used another organism, and not in the table's order.

Genes (21): AP4S1, BST1, CKB, CRIP2, EML4, HAPLN1, HAS2, IL6, KRT14, KRT16, KRT7, LDB2, LIN7C, MEOX2, MEST, PENK, PRPS1, RASA3, RDX, SCRG1, SEC23A
Column: srep03652-s1.pdf-0-Unnamed_0
Caption: Supplementary InformationSupplementaly infomation

Paper: PMC3888969
